Paper: PMC11615461
Gene lists read by software from the paper's tables and supplementary files (Rummagene). Names were converted to human gene symbols, whatever the organism studied; row order is not kept.

Column: cise-2024-00423.nxml-Table_1-AO_classification
Genes (5): CACNA1A, CACNA1B, CACNA1E, NDUFB6, NLRP3
